Gene lists read by software from the paper's tables and supplementary files (Rummagene). Names were converted to human gene symbols, whatever the organism studied; row order is not kept.

Genes (15): AIM2 APC ATM CALCA CDH1 DAPK1 HOXA9 HS3ST2 MGMT MLH1 NPY PI3 RASSF1 SPP1 TIMP3
Column: ijms-18-01506.nxml--Gene_ID
Caption: and progression. Some examples of the frequently methylated genes in HNSCC are shown in **Table 1**  List of the frequently altered genes by DNA methylation in HNSCC. N/A: not applicableHGNC:1787HGNC:7059HGNC:2674HGNC:583HGNC:9882HGNC:1748HGNC:5109HGNC:7127HGNC:1788HGNC:11822HGNC:795HGNC:1437HGNC:7955HGNC:5195HGNC:23647HGNC:8947HGNC:357HGNC:11255

Genes (18): ADGRE3 AIM2 APC ATM CALCA CDH1 CDKN2A CDKN2B DAPK1 HOXA9 HS3ST2 MGMT MLH1 NPY PI3 RASSF1 SPP1 TIMP3
Column: ijms-18-01506.nxml--HGNC_ID

Paper: PMC5535996
